Source: Rummagene, which extracts columns of genes from supplementary tables. Genes are given as human symbols even where the study used another organism, and not in the table's order.

Genes (11): GAPDH, PPIA, HPRT1, ACTB, SMG9, YWHAZ, B2M, GUSB, RPL13A, TBP, RPLP0
Column: ten.tec.2019.0076.nxml--Unnamed_1
Caption: each time point in both control and induced samples for each of the groups (**Table 4**)  Specific and 100% Efficiency Reference Gene Stability Rankings and Values for the 11 Reference Genes in the Fresh FBS and Frozen FBS Groups and in the Frozen FBS and Frozen HPL Groups at Each Time Point, in Induced and Control SamplesRGGUSBHPRTHBMSB2M0.05

Genes (12): B2M, RPL13A, SMG9, ACTB, GAPDH, PPIA, HPRT1, TBP, YWHAZ, C4A, GUSB, RPLP0
Column: ten.tec.2019.0076.nxml--Fresh_FBS; ten.tec.2019.0076.nxml--pHPL; ten.tec.2019.0076.nxml--Unnamed_7; ten.tec.2019.0076.nxml--Unnamed_11; ten.tec.2019.0076.nxml--Fresh_FBS_vs_frozen_FBS; and 1 more

Genes (5): C4A, HPRT1, SMG9, B2M, GUSB
Column: ten.tec.2019.0076.nxml--Unnamed_9

Genes (7): GAPDH, HPRT1, SMG9, GUSB, C4A, ACTB, B2M
Column: ten.tec.2019.0076.nxml--Unnamed_13

Paper: PMC6589494
